Paper: PMC7328127
Source: Rummagene, which extracts columns of genes from supplementary tables. Genes are given as human symbols even where the study used another organism, and not in the table's order.

Column: v1.xml-Table_1-Gene_Name
Genes (24): AQP5, ARF1, ARF4, BASP1, BFSP1, CHMP6, CYB5R3, EEPD1, ERICH5, FLOT1, GNAI1, GNAI2, GORASP2, LIM2, MIP, MTARC2, NDUFB7, PSMC1, RAB14, RAB1A, RAB2A, RAB5A, RAB5C, RAB6A
